Paper: PMC7574259 (part 2 of 2)
Gene lists read by software from the paper's tables and supplementary files (Rummagene). Names were converted to human gene symbols, whatever the organism studied; row order is not kept.

Column: media-17.xlsx-TableS2_RNAi_screen_hits-Target
Caption: SARS-CoV-2 and human network. Table 3 summarizes the hits used in this study while **Supplementary Table S7**
Genes (504): ABCE1, ABI1, ACAP2, ACE2, ACP5, ACTR2, ACTR3, ACVR1, ACVR1B, ADK, ADORA1, AGPS, AKAP5, AKAP6, AKR1B10, AKT1, ALPK2, ALPK3, ANKRD34C, ARF1, ARF5, ARHGEF9, ARID1A, ARPC3, ARPC4, ARRB2, ASCC3, ASF1A, ATM, ATP1A4, ATP2A2, ATP6AP1, ATP6AP2, ATP6V0B, ATP6V0C, ATP6V0D1, ATP6V1A, ATP6V1B2, ATP6V1C1, ATP6V1E1, ATP6V1G1, ATP6V1H, ATRX, AURKB, AVPR1A, AZU1, BAP1, BCKDK, BCO1, BEX2, BLK, BMPR2, BRF1, BRF2, BRIX1, BROX, BUD13, C1orf174, C1orf56, C6, CA6, CABIN1, CAMK1, CAMK1D, CAMKK2, CAV1, CAV2, CCDC22, CCDC25, CCDC77, CCDC89, CCDC93, CCL27, CCND1, CCZ1, CCZ1B, CD3E, CD4, CD55, CDC5L, CDH22, CDK14, CDK15, CDK5R2, CDK6, CDKL2, CDKL3, CDKN1C, CDKN3, CEP128, CGB2, CHEK2, CHMP4B, CHRNA5, CHST14, CIMAP1A, CKB, CKM, CKS1B, CLDN5, CLK1, CLK3, CLK4, CLTC, COMMD10, COMMD2, COMMD3, COMMD3-BMI1, COMMD4, COMMD5, COMMD7, COMMD8, COPB1, COPB2, COPZ2, COQ8B, CPVL, CRKL, CRNKL1, CRP, CSN3, CSNK1G1, CSNK1G2, CSNK2A1, CSRNP2, CTSL, CUL3, CWC15, CXCL10, DAB2, DAPK1, DAPK3, DCAF1, DCAF17, DCK, DCLK1, DDX1, DDX24, DDX3X, DDX43, DDX5, DDX51, DGKA, DGKB, DGKD, DGKE, DGKI, DGKZ, DHX8, DNAJC17, DNAJC5G, DNM1, DNM2, DOLK, DPF2, DPM3, DTYMK, DUOX1, DUSP4, DUSP5, DYNC1H1, DYNC2H1, DYNLT5, DYRK1A, DYRK1B, EEA1, EEF1A1, EIF2AK2, EIF2AK3, EIF2B4, EIF3E, EIF3F, EIF4B, EMP1, ENTREP3, EPHA2, EPHA3, EPHA4, EPHA5, ERBB3, ERMP1, ERVV-1, ESR1, ETFBKMT, ETNK1, ETV3L, EVC2, F8A3, FAM227B, FAM229A, FAM241A, FANCE, FAR2, FBLN2, FCAMR, FER, FLT4, FNDC10, FYB1, G3BP2, GALK2, GALNT15, GAMT, GBF1, GCK, GDF1, GFRA3, GJC2, GK2, GLG1, GOT1L1, GPALPP1, GPATCH3, GPR107, GRK2, GRK6, GRTP1, GYPA, H2AX, HELQ, HGS, HIGD2A, HIRA, HK1, HMGB1, HNRNPA1, HNRNPH3, HNRNPL, IKBKB, IKBKG, ILKAP, IP6K1, ITFG1, ITK, JAK3, KCNG1, KCNH3, KDM6A, KDR, KPNA2, KRT40, KYAT3, L3MBTL1, LAMP1, LATS1, LCK, LCOR, LIN54, LIPK, LRIT3, LRRK1, LRRN3, LSM12, LYRM4, MAP2K1, MAP2K3, MAP2K6, MAP2K7, MAP3K10, MAP3K11, MAP3K20, MAPK1, MAPK14, MAPK3, MAPK9, MAST2, MBOAT4, MDH1, MDH1B, MEIS2, MKNK1, MKNK2, MLLT3, MNAT1, MRGPRF, MRPL16, MST1R, MVD, MYCL, MYLK2, MYO3A, MYO3B, MYO5B, NAE1, NBEA, NCOA5, NDST3, NDUFA9, NEDD8, NEK4, NF2, NFKB1, NHLRC2, NISCH, NLGN4X, NME2, NME8, NMI, NOL11, NONO, NPC1, NPC2, NPLOC4, NR0B1, NR2C1, NRG2, NSF, NSMCE4A, NUAK1, NUDT10, NXPH3, NYNRIN, OST4, OTUD5, OXCT1, PAK1, PALS1, PCBD1, PCDHGB2, PCSK6, PDCD11, PDIK1L, PDK1, PDP2, PDPK1, PES1, PGK1, PHF6, PHIP, PHLDA3, PI4KB, PIAS1, PIAS2, PIK3C3, PIK3R1, PIK3R2, PISD, PIWIL1, PLK1, PLRG1, PNPLA8, POLR1A, POLR1B, POLR2B, POU3F2, PPAN, PPID, PPIH, PPP3CA, PRADC1, PRKCI, PRPF18, PRPF6, PSKH1, PSMA2, PSMC6, PSMD14, PTCHD1, PTK2B, PTK7, PTPRG, PXK, R3HDM1, RAB5A, RAB5B, RAB5C, RAB7A, RAB7B, RAD23B, RAD54L2, RALA, RASD2, RBM44, RBX1, REV1, RGS12, RHBDD3, RHOV, RMC1, RNF128, RNF180, RNF181, RNF41, ROCK1, RPS17, RPS20, RPS6KB1, RSL24D1, S100B, SART1, SAV1, SCAF1, SCARA3, SCARA5, SCD, SEBOX, SEC22B, SEMA3C, SENP6, SFT2D1, SGIP1, SGK3, SHPK, SIAH1, SIK1, SLC12A2, SLC13A3, SLC18A2, SLC35C1, SLC38A10, SLC45A2, SLC49A4, SLC5A7, SLC7A9, SLFNL1, SLTM, SMAD3, SMAD4, SMAD7, SMARCA4, SMARCA5, SMARCB1, SMARCC1, SMARCE1, SNRPD1, SNX1, SNX27, SOCS5, SOSTDC1, SPEN, SRPK1, STK16, STK24, STK25, STK3, SUPT6H, SYNCRIP, SZT2, TAF6L, TAL2, TBCB, TBX2, TEKTIP1, TFE3, THNSL1, TIMM50, TINAG, TLR1, TLR4, TMCO5A, TMEM115, TMEM176A, TMEM18, TMEM258, TMEM41B, TMEM98, TMX3, TNFRSF10A, TOR1AIP1, TP53, TPPP3, TPRG1, TRPM6, TTC27, TTI2, TXNL4B, U2AF1, U2AF2, UBE2I, UBE2M, UBXN7, UFD1, UGCG, UGT1A1, UNC50, UNG, USP9X, VCL, VCP, VMA12, VNN1, VPS11, VPS29, VPS33A, VPS35, VPS35L, VPS39, VPS41, WASHC3, WASHC4, WASHC5, WDR81, WDR91, XKRX, YIPF3, ZBTB3, ZEB2, ZIC1, ZMIZ1, ZNF121, ZNF256, ZNF287, ZNF730, ZSCAN9

Column: media-14.xlsx-Summary_of_Proteins-Gene_name
Caption: cells, respectively identified at the intersection of top ranked SDREM and underlying condition genes. **Supplementary Table S4**
Genes (34): ACAT1, ATM, ATR, BRCA1, BRD2, CREB1, CREBBP, CSNK2A1, CSNK2A2, CSNK2B, EGFR, EP300, ERBB2, ESRRA, HES1, HIF1A, HNF4A, HSF1, HSPA8, IRAK1, JAK2, JUN, MYC, NEU1, NFE2L2, NR1H3, NR3C1, OAT, PLAU, RELA, RORA, RXRA, STAT6, UBE2I

Column: media-14.xlsx-Associated_Compunds-GeneName
Caption: cells, respectively identified at the intersection of top ranked SDREM and underlying condition genes. **Supplementary Table S4**
Genes (30): ACAT1, ATM, ATR, BRCA1, BRD2, CREB1, CREBBP, CSNK2A1, CSNK2A2, EGFR, EP300, ERBB2, ESRRA, HES1, HNF4A, HSF1, HSPA8, IRAK1, JAK2, JUN, MYC, NEU1, NFE2L2, NR1H3, NR3C1, PLAU, RELA, RXRA, STAT6, UBE2I

Column: media-14.xlsx-Associated_Approved_Drugs-GeneName
Caption: cells, respectively identified at the intersection of top ranked SDREM and underlying condition genes. **Supplementary Table S4**
Genes (11): CSNK2A1, CSNK2A2, EGFR, ERBB2, ESRRA, IRAK1, JAK2, NR3C1, PLAU, RELA, RXRA

Column: media-12.xlsx-sc_SingleKnockOut-1_Signaling_proteins_predicted_by_sdremsc
Caption: non-source proteins include ‘regulation of transcription’(FDR=3.23e-19), and ‘response to cytokine’ (FDR=6.250E-15). Please refer to **Supplementary Table S2**
Genes (244): AAR2, ACADM, ACADS, ACAT1, ACVR1, ACVR1B, AKAP8L, AKR1B1, ALDH5A1, AP3B1, APC, AREG, ARFGEF2, ARID5B, ATF3, ATG9A, ATM, ATP1B1, ATP6AP1, ATP6V1A, ATP6V1B1, ATR, BACH1, BCLAF1, BET1, BHLHE41, BMPR1A, BRD2, BRD4, BTAF1, CA12, CAV1, CAV2, CAVIN1, CCDC8, CD44, CD81, CEBPG, CKAP4, CLU, CREB1, CREBBP, CSNK2A1, CSNK2A2, CSNK2B, CTNNA1, CTNNA2, CTNNB1, CTSB, CUL2, CUX1, CWC27, CYBRD1, DAD1, DDX21, DIS3, DNMT1, DOCK5, DSC3, DSP, DYNC2H1, EGFR, ELF3, ELK1, ELOB, EMD, EP300, EPHA2, ERBB2, ERP44, ESRRA, ETFA, ETS2, FAM20C, FANCD2, FANCG, FAS, FBXL12, FGB, FKBP8, FOS, FOSL2, G3BP1, G3BP2, GNA13, GOLGA5, GOLM2, HAUS6, HAX1, HEATR3, HES1, HMGA1, HMOX2, HNF4A, HOOK2, HSPA1A, HSPA8, HSPA9, HYOU1, IGFBP3, IL17RA, IL6, IL6ST, IPO13, IRAK1, IRF1, IRF5, IRF6, IRF7, ITCH, ITGB1, JAK2, JUN, JUNB, LARP1, LEMD3, LETMD1, LGALS3, LTBR, LTN1, MAFF, MAFG, MAFK, MAP7D1, MAVS, MCM3AP, MDH1, MDN1, MED24, MET, MOV10, MTHFD1L, MXD1, MXI1, MYC, MZF1, NCAPD3, NCAPH2, NDUFS8, NEU1, NF1, NFATC2, NFE2L2, NFKB2, NR1H3, NR2C2, NR3C1, NR5A2, NRF1, NRG1, NUBP2, NUP188, NUP93, NUP98, OAT, ONECUT2, ORC4, PABPC1, PABPC4, PAX8, PDIA3, PDS5A, PEX6, PLAU, PMPCB, PNN, POU2F1, PPT1, PRKDC, PROCR, PRPF40A, PRXL2A, PSAT1, PSMD8, PTPN11, PTPRF, PTPRJ, RAB1A, RAE1, RBFOX2, RBM28, RBM39, RBX1, REL, RELA, RETREG3, RFXANK, RIF1, RNF213, RPL36, RRP9, RTN4, RXRA, SARM1, SCAI, SCFD1, SLC33A1, SMAD3, SMAD4, SMARCA4, SNIP1, SNW1, SOX9, SP3, SPINT2, SRF, SRPRA, SRRM1, SRRM2, SSBP1, STARD3NL, STAT1, STAT2, STAT6, STIP1, STK11IP, STUB1, STX4, STX6, SUMO1, SUMO2, SYMPK, TAF4, TARS2, TBP, TFDP1, TGFB1, THRAP3, TM9SF4, TMED10, TMEM214, TNFRSF1A, TSLIG3A, TUBGCP2, TUT1, UPF1, VDR, VEZT, VSIR, WWP2, XPOT, ZC3H18, ZDHHC5, ZEB1

Column: media-12.xlsx-conserved_proteins_bulk_sc-2_Conserved_proteins_between_bulk_and_single-cell_results
Caption: non-source proteins include ‘regulation of transcription’(FDR=3.23e-19), and ‘response to cytokine’ (FDR=6.250E-15). Please refer to **Supplementary Table S2**
Genes (159): AAR2, ACADM, ACAT1, ACVR1B, AKAP8L, ALDH5A1, AP3B1, ARFGEF2, ATM, ATP1B1, ATP6V1A, ATP6V1B1, ATR, BCLAF1, BRD2, BRD4, BTAF1, CAV1, CAVIN1, CD44, CKAP4, CLU, CREB1, CREBBP, CSNK2A2, CSNK2B, CTNNA1, CTNNA2, CTNNB1, CTSB, CUL2, CUX1, CWC27, DDX21, DIS3, DNMT1, DSC3, DYNC2H1, ELF3, ELOB, EP300, EPHA2, ERBB2, ERP44, ETFA, FAM20C, FANCD2, FAS, FBXL12, FGB, FKBP8, FOS, G3BP1, G3BP2, GOLGA5, HAUS6, HAX1, HEATR3, HSPA1A, HSPA8, HSPA9, HYOU1, IL6ST, IRAK1, IRF1, ITCH, ITGB1, JAK2, JUN, JUNB, LARP1, LEMD3, LETMD1, LGALS3, LTBR, MAP7D1, MAVS, MCM3AP, MDH1, MDN1, MED24, MET, MOV10, MTHFD1L, MYC, NDUFS8, NEU1, NF1, NFE2L2, NFKB2, NR5A2, NUBP2, NUP93, NUP98, OAT, ORC4, PABPC1, PABPC4, PDIA3, PDS5A, PEX6, PLAU, PMPCB, POU2F1, PRKDC, PRPF40A, PSAT1, PSMD8, PTPN11, PTPRF, PTPRJ, RAB1A, RAE1, RBM28, RBX1, RELA, RETREG3, RIF1, RPL36, RRP9, RTN4, SCAI, SCFD1, SLC33A1, SMAD3, SMAD4, SMARCA4, SNIP1, SRF, SRPRA, SRRM2, SSBP1, STAT1, STAT6, STIP1, STK11IP, STUB1, STX4, SUMO2, SYMPK, TAF4, TARS2, TBP, TGFB1, THRAP3, TM9SF4, TMED10, TMEM214, TNFRSF1A, TSLIG3A, TUBGCP2, TUT1, UPF1, VEZT, VSIR, WWP2, XPOT, ZC3H18, ZDHHC5

Column: media-12.xlsx-sc_DoubleKnockOut-Unnamed_0
Caption: non-source proteins include ‘regulation of transcription’(FDR=3.23e-19), and ‘response to cytokine’ (FDR=6.250E-15). Please refer to **Supplementary Table S2**
Genes (216): AAR2, ACADM, ACADS, ACAT1, ACVR1, ACVR1B, AKAP8L, AKR1B1, ALDH5A1, AP3B1, APC, AREG, ARFGEF2, ATF3, ATG9A, ATM, ATP1B1, ATP6AP1, ATP6V1A, ATP6V1B1, ATR, BCLAF1, BET1, BMPR1A, BRD2, BRD4, BTAF1, CA12, CAV1, CAV2, CAVIN1, CCDC8, CD44, CD81, CKAP4, CLU, CREB1, CREBBP, CSNK2A1, CSNK2A2, CSNK2B, CTNNA1, CTNNA2, CTNNB1, CTSB, CUL2, CUX1, CWC27, CYBRD1, DAD1, DDX21, DIS3, DNMT1, DOCK5, DSC3, DSP, DYNC2H1, EGFR, ELF3, ELOB, EMD, EP300, EPHA2, ERBB2, ERP44, ETFA, FAM20C, FANCD2, FANCG, FAS, FBXL12, FGB, FKBP8, FOS, G3BP1, G3BP2, GNA13, GOLGA5, GOLM2, HAUS6, HAX1, HEATR3, HMGA1, HMOX2, HNF4A, HOOK2, HSPA1A, HSPA8, HSPA9, HYOU1, IGFBP3, IL17RA, IL6ST, IPO13, IRAK1, IRF7, ITCH, ITGB1, JAK2, JUN, JUNB, LARP1, LEMD3, LETMD1, LGALS3, LTBR, LTN1, MAP7D1, MAVS, MCM3AP, MDH1, MDN1, MED24, MET, MOV10, MTHFD1L, MYC, NCAPD3, NCAPH2, NDUFS8, NEU1, NF1, NFATC2, NFE2L2, NFKB2, NR2C2, NR3C1, NR5A2, NRG1, NUBP2, NUP188, NUP93, NUP98, OAT, ORC4, PABPC1, PABPC4, PDIA3, PDS5A, PEX6, PLAU, PMPCB, PNN, POU2F1, PPT1, PRKDC, PROCR, PRPF40A, PRXL2A, PSAT1, PSMD8, PTPN11, PTPRF, PTPRJ, RAB1A, RAE1, RBFOX2, RBM28, RBM39, RBX1, REL, RELA, RETREG3, RIF1, RNF213, RPL36, RRP9, RTN4, RXRA, SARM1, SCAI, SCFD1, SLC33A1, SMAD3, SMAD4, SMARCA4, SNIP1, SNW1, SPINT2, SRF, SRPRA, SRRM1, SRRM2, SSBP1, STARD3NL, STAT1, STAT2, STIP1, STK11IP, STUB1, STX4, STX6, SUMO1, SUMO2, SYMPK, TAF4, TARS2, TBP, TFDP1, TGFB1, THRAP3, TM9SF4, TMED10, TMEM214, TNFRSF1A, TSLIG3A, TUBGCP2, TUT1, UPF1, VDR, VEZT, VSIR, WWP2, XPOT, ZC3H18, ZDHHC5

Column: media-12.xlsx-sc_DoubleKnockOut-Unnamed_1
Caption: non-source proteins include ‘regulation of transcription’(FDR=3.23e-19), and ‘response to cytokine’ (FDR=6.250E-15). Please refer to **Supplementary Table S2**
Genes (216): ACADM, ACADS, ACAT1, ACVR1, ACVR1B, AKAP8L, AKR1B1, ALDH5A1, AP3B1, APC, AREG, ARFGEF2, ATF3, ATG9A, ATM, ATP1B1, ATP6AP1, ATP6V1A, ATP6V1B1, ATR, BCLAF1, BET1, BMPR1A, BRD2, BRD4, BTAF1, CA12, CAV1, CAV2, CAVIN1, CCDC8, CD44, CD81, CKAP4, CLU, CREB1, CREBBP, CSNK2A1, CSNK2A2, CSNK2B, CTNNA1, CTNNA2, CTNNB1, CTSB, CUL2, CUX1, CWC27, CYBRD1, DAD1, DDX21, DIS3, DNMT1, DOCK5, DSC3, DSP, DYNC2H1, EGFR, ELF3, ELOB, EMD, EP300, EPHA2, ERBB2, ERP44, ETFA, FAM20C, FANCD2, FANCG, FAS, FBXL12, FGB, FKBP8, FOS, G3BP1, G3BP2, GNA13, GOLGA5, GOLM2, HAUS6, HAX1, HEATR3, HMGA1, HMOX2, HNF4A, HOOK2, HSPA1A, HSPA8, HSPA9, HYOU1, IGFBP3, IL17RA, IL6ST, IPO13, IRAK1, IRF7, ITCH, ITGB1, JAK2, JUN, JUNB, LARP1, LEMD3, LETMD1, LGALS3, LTBR, LTN1, MAP7D1, MAVS, MCM3AP, MDH1, MDN1, MED24, MET, MOV10, MTHFD1L, MYC, NCAPD3, NCAPH2, NDUFS8, NEU1, NF1, NFATC2, NFE2L2, NFKB2, NR2C2, NR3C1, NR5A2, NRG1, NUBP2, NUP188, NUP93, NUP98, OAT, ORC4, PABPC1, PABPC4, PDIA3, PDS5A, PEX6, PLAU, PMPCB, PNN, POU2F1, PPT1, PRKDC, PROCR, PRPF40A, PRXL2A, PSAT1, PSMD8, PTPN11, PTPRF, PTPRJ, RAB1A, RAE1, RBFOX2, RBM28, RBM39, RBX1, REL, RELA, RETREG3, RIF1, RNF213, RPL36, RRP9, RTN4, RXRA, SARM1, SCAI, SCFD1, SLC33A1, SMAD3, SMAD4, SMARCA4, SNIP1, SNW1, SPINT2, SRF, SRPRA, SRRM1, SRRM2, SSBP1, STARD3NL, STAT1, STAT2, STIP1, STK11IP, STUB1, STX4, STX6, SUMO1, SUMO2, SYMPK, TAF4, TARS2, TBP, TFDP1, TGFB1, THRAP3, TM9SF4, TMED10, TMEM214, TNFRSF1A, TSLIG3A, TUBGCP2, TUT1, UPF1, VDR, VEZT, VSIR, WWP2, XPOT, ZC3H18, ZDHHC5, ZEB1

Column: nihpp-2020.06.01.127589v3.nxml--Gene_name
Caption: top 50 proteins identified in the intersection between bulk and single-cell SDREM reconstructed networks. **Table 2**  Summary of proteins associated with at least one approved drug and identified by SDREM from both time-series bulk and single-cell SARS-CoV-2.For each human protein, we show SDREM-based minimum rank between the bulk and single-cell lists, whether or not it is a known SARS-CoV-2 and a pair of associated approved drug names derived from ChEMBL25, IUPHAR/BPS Guide to Pharmacology, Pharos, or ZINCRELANFKB2DNMT1BRD4ERBB2
Genes (5): BRD4, DNMT1, ERBB2, NFKB2, RELA
